Source: Rummagene, which extracts columns of genes from supplementary tables. Genes are given as human symbols even where the study used another organism, and not in the table's order.

Genes (641): ABCG4 ABHD12 ACCSL ACKR1 ACO1 ACOT6 ACSL4 ACSL5 ACTA2 ACTL7B ACTN1 ADAMTS1 ADAMTS10 ADAMTS17 ADAMTS3 ADAMTS6 ADCY7 ADCY9 ADGRE1 ADGRE3 ADGRF4 ADGRL2 AHNAK2 AK9 AKAP9 AKT1 AKTIP ALAS1 ALCAM ALDH16A1 ALDH1L2 ALDH5A1 ALMS1 ALOX15 AMZ1 ANAPC5 ANK1 ANKRD22 ANKRD50 ANO9 AOX1 AP2A2 AP3D1 APOL5 ARAP1 ARFGEF3 ARHGEF10 ARHGEF11 ARHGEF15 ARHGEF38 ARID1B ARID2 ARSL ASAP1 ASAP2 ASH1L ASTL ASXL1 ATG12 AXL BAIAP2 BCAT1 BCORL1 BIRC6 BLNK BLTP1 BNIP5 BRPF1 BRSK1 BSND BTNL2 C1orf185 CA10 CABIN1 CACNA1I CACNA1S CAMK4 CANX CAPN15 CAPN5 CAPN9 CARD6 CBR4 CBX5 CBX8 CCDC136 CCDC30 CCDC39 CCDC47 CCT8L2 CD14 CD163 CD163L1 CDCA7 CDCA7L CDH5 CDIP1 CEACAM18 CELSR2 CELSR3 CENATAC CEP164 CEP290 CERK CES4A CFAP65 CHEK2 CHMP2A CHRNG CHSY1 CIC CILP2 CIT CLCN1 CLEC16A CLEC3A CLIC5 CLNS1A CLPX CLSPN CLTCL1 CMPK2 CNDP2 CNNM3 CNTN3 COG7 COL15A1 COL27A1 COL3A1 COL6A2 COX4I1 CR1L CRYBG3 CSMD2 CSPG4 CTNNA2 CUL3 CUZD1 CYTH1 DAB2IP DAGLB DCDC1 DCHS2 DCST1 DDHD2 DDX10 DDX20 DGCR2 DHX8 DICER1 DLG1 DLG2 DLL4 DMD DNAH1 DNAH9 DNAJC6 DNASE1L2 DNMT1 DORIP1 DOT1L DPEP2 DPM1 DPYD DSCAM DTX1 DUOXA1 DUOXA2 DUSP15 DVL1 EDEM2 EEF2K EFTUD2 EGFL7 EIF3B EIF4ENIF1 EMC1 EP300 EPB41L1 EPC1 EPHA2 EPPK1 EPYC ERBB2 ERF ESAM ESCO2 ESPN ESR2 EVC2 EVI5L EXD3 EXTL1 FABP4 FADS2 FAM13C FAM3D FARSA FASTKD5 FAT4 FBXL18 FBXL19 FBXO31 FBXO39 FBXO7 FCGBP FCGR3B FHIP2A FHIP2B FIBIN FILIP1 FKBPL FLAD1 FN1 FN3KRP FNDC9 FOXRED1 FRY FSD1L GDPD5 GFOD1 GIT1 GLI2 GLI3 GLIPR1L2 GLS GNAO1 GNB2 GNB5 GPR153 GPRIN3 GRID2 GRIN2A GTF3C2 GTPBP3 GXYLT2 H1-4 H2AZ2 H4C9 HACL2 HAUS6 HAUS8 HECTD1 HIF1A HIVEP1 HIVEP3 HLA-C HMGCR HPCA HPS3 HSP90AA1 HSPA8 HTATSF1 HTR2A HTR7 HUWE1 IER2 IFNAR2 IFT140 IFT81 IGFL2 IGSF22 IKBIP IL36B INO80 INPP5A INSRR INTS1 INTS10 INTS6 IQSEC3 IRS1 ITGA3 ITM2C ITPR1 ITSN1 JARID2 KCNH6 KCNQ5 KCNU1 KCTD6 KDM3B KDM5C KIF13B KIF14 KIF18A KIF1A KIF6 KLF12 KLHDC1 KLHL17 KLHL20 KMT2C KRT15 KRT20 KRT25 KRT82 KXD1 LAMA2 LAMA4 LARP7 LCT LDLRAD4 LENG1 LHX6 LIMD1 LIPK LLGL2 LPAR3 LRP4 LRRC4 LSM3 LUZP1 MACF1 MAGEC1 MAGT1 MAMDC4 MAML2 MAP4K4 MAPK8 MARF1 MARK4 MBTPS1 MED29 METTL14 MGME1 MIF MIOS MKI67 MOV10 MPG MRC2 MTG2 MTOR MUC17 MUC5B MUC6 MYADML2 MYBPHL MYH10 MYH11 MYH7B MYH9 MYL11 MYMK MYO18A MYO18B MYOF MYOZ2 N4BP2L2 NALCN NAP1L2 NBEA NCAN NCKIPSD NCOR2 NEB NFASC NHERF1 NIPAL3 NIPBL NLRC5 NLRP1 NME8 NOS2 NOS3 NR0B2 NR2E3 NRXN1 NSD1 NUMA1 NUP210 NUP214 NUP37 NUP54 NVL NXF3 NYNRIN OBSCN OR4C46 P2RY2 PAG1 PAPPA2 PAQR8 PAQR9 PARM1 PAX5 PBX1 PCDH10 PCDHAC2 PCNT PDCD11 PDE3B PDE4DIP PDZD2 PEX1 PHC2 PHF19 PHF23 PHF7 PHLDB1 PI15 PIK3C2B PIK3R3 PITPNM1 PITRM1 PLA2G12B PLCL2 PLEKHA6 PLEKHH1 PLXNA1 PMFBP1 PML POGLUT3 POGZ POLL POM121C POMT1 PPP1R14D PRDX6 PRELID3B PRKCB PRRC2A PRRC2C PRSS38 PRUNE2 PSAPL1 PSG2 PSMC2 PSMD2 PSPC1 PTAFR PTK2B PTPN3 PTPRF PTPRG PTPRJ PTPRM PUF60 PYCARD QSER1 RAD54L2 RANBP6 RARG RASGRP1 RASSF5 RB1CC1 RBBP5 RECK RELN RFX3 RGL2 RGS12 RHBDF1 RIF1 RIMS1 RPL5 RPUSD3 RRP1B RUNDC3B RUNX3 RYR3 SACK1C SAFB2 SAMTOR SAP30BP SAXO6 SCN2A SCRN1 SEC31A SERPINI1 SGSM2 SH3TC2 SHANK1 SHARPIN SHKBP1 SHOX2 SHROOM1 SLC13A1 SLC17A1 SLC18A2 SLC19A2 SLC25A1 SLC25A12 SLC26A8 SLC4A8 SLC5A7 SLC6A17 SLC7A6 SLIT2 SLIT3 SMAD7 SMAP2 SMARCC2 SMTNL1 SND1 SNX19 SNX31 SOAT1 SON SORBS2 SPAG9 SPATA22 SPDYC SPEG SPIB SPOUT1 SPTBN5 SQLE SRCIN1 SSBP3 SSH2 ST3GAL6 STAC2 STAG1 STAP2 STARD13 STK10 STK38L STT3B SULF2 SULT1B1 SYNE1 SYNGAP1 SYNM SYVN1 SZT2 TAF13 TAF1C TAF9 TANC1 TANC2 TAS2R3 TBC1D10B TBC1D14 TBXA2R TCP11L2 TEKT5 TENM1 TEP1 TEX15 TFAP2D TFG TGM2 TGM6 THBS1 THRAP3 TINF2 TLK1 TLK2 TLR3 TLR5 TLR7 TM9SF3 TMEM201 TMEM219 TMEM87B TNFAIP1 TNKS TNRC18 TNRC6C TONSL TOP3B TOR1AIP1 TP53I13 TPR TRAK1 TREM2 TRH TRHR TRPM1 TRRAP TSHZ2 TSKS TSNAX TSPEAR TSPOAP1 TSPYL2 TTC28 TTC4 TTK TTN TTPA TUB UACA UBQLN1 UBR5 UFL1 UGT1A3 UNC13A UNC13C UPF2 URB1 URB2 USF3 UTRN VIRMA VN1R4 VPS11 VPS13A VPS13C VPS35L VPS39 WARS1 WDR64 WIZ WRN XIRP2 XKR6 XKR9 XPO7 XPOT XPR1 YAE1 YARS1 YTHDC1 YWHAZ ZBTB40 ZBTB45 ZC3H10 ZC3H6 ZDHHC5 ZEB1 ZFR ZMYND11 ZNF133 ZNF229 ZNF326 ZNF407 ZNF426 ZNF445 ZNF518B ZNF530 ZNF532 ZNF536 ZNF551 ZNF607 ZNF721 ZNF77 ZNF844 ZP4
Column: tp201752x8.xlsx-Sheet1-Gene
Caption: Click here for additional data file

Genes (67): ADNP AHDC1 ANAPC5 ARID1A BRCA1 CDC23 CHD4 CHD7 CNOT1 CNOT3 CUL3 CUL4B EHMT1 EP300 EP400 ETV6 HCFC1 HDAC1 ILF2 KANSL1 KDM1A KDM3B KDM6A MAML2 MBD2 NACC1 NCOR1 NCOR2 NFIA NFIB NFIX NR2F1 PBX1 QSER1 RCOR2 RFX3 RIF1 RUVBL1 SALL1 SATB2 SETD2 SKI SMAD4 SMARCA4 SMARCB1 SMARCC2 SMARCE1 SMC1A SMC3 SOX2 SOX5 SOX6 TBL1XR1 TCF3 TCF4 TRRAP TWIST1 UBAP2L UBR5 WIZ ZBTB45 ZEB1 ZEB2 ZFR ZHX3 ZNF219 ZNF462
Column: tp201752a.nxml--Human_homologof_network_protein
Caption: mutated in five or more ID patients were categorized in Gilissen et al.,5 Supplementary **Table 1**  Network proteins with mutations in the equivalent human gene in patients with a mental disorderTCF4ZEB2SMC1ASATB2SOX2CHD7RFX3HCFC1CUL3SALL1MLL2EHMT1SOX5KANSL1EP300TWIST1KDM6ANFIASKINFIXSMAD4ARID1ASMARCE1SMARCB1SMARCA4CUL4BADNPAHDC1SETD2TBL1XR1UBAP2LUBR5BRCA1CNOT3ILF2NFIBCDC23NACC1SOX6ZNF219TRRAPCHD4EP400NCOR1NR2F1ZHX3ZNF462KDM1ARUVBL1HDAC1MBD2CNOT1RCOR2SMC3TCF3ETV6ZEB1SMARCC2ANAPC5WIZKDM3BZFRMAML2QSER1RIF1NCOR2ZBTB45PBX1

Genes (2021): ABCA1 ABCA2 ABCA4 ABCB9 ABCD1 ABHD15 ABLIM1 ABR ABTB1 ACACB ACAP3 ACBD3 ACBD4 ACBD5 ACE ACKR1 ACLY ACOT11 ACOT4 ACOT6 ACOT7 ACSL1 ACSL3 ACTN1 ACTR2 ACTR3 ACY3 ACYP2 ADA ADAM12 ADAM19 ADAM9 ADAMTS1 ADAMTS12 ADAMTS14 ADAMTS17 ADAMTS2 ADAMTS20 ADAMTS7 ADAMTS9 ADCY2 ADCY5 ADD2 ADGRA2 ADGRB1 ADGRB2 ADGRG1 ADHFE1 ADORA1 ADPRM ADRA1B AEBP1 AFF3 AFMID AGBL5 AGMO AGO1 AGO3 AGT AHCY AKAP6 AKAP7 AKNA AKT1 AKT3 ALCAM ALDH5A1 ALDOA ALDOC ALG6 ALKBH2 ALMS1 ALPL ALS2CL AMFR AMIGO1 AMPD3 AMPH AMZ1 ANGPT2 ANK2 ANK3 ANKLE1 ANKRD13D ANKRD17 ANKRD34C ANKRD49 ANKRD52 ANLN ANO3 ANO8 ANTXR2 ANXA2 ANXA5 AP1G2 AP3B2 AP3M2 AP4B1 APBA1 APBA2 APCDD1 APH1B APLF APOBEC2 APOE APP APPBP2 AQP1 AQP11 AQP4 ARAF ARAP1 ARF1 ARF3 ARHGAP10 ARHGAP11A ARHGAP24 ARHGAP33 ARHGEF10 ARHGEF10L ARHGEF17 ARHGEF19 ARHGEF39 ARHGEF9 ARID3A ARID3B ARID5A ARMC10 ARMC7 ARMC9 ARPC4 ARPC5 ARPP21 ARRB2 ART3 ARVCF ASAP3 ASB1 ASCL1 ASPDH ASTN1 ASTN2 ATAD2 ATAT1 ATG101 ATG5 ATN1 ATOSB ATP13A2 ATP1A2 ATP1A4 ATP5MK ATP6V0A1 ATP6V0C ATP6V1B2 ATP6V1E1 ATP6V1E2 ATP6V1H ATP8A1 ATP8B2 AUNIP AURKA AURKB AXIN2 AXL AZGP1 B3GAT2 B4GALT5 BACE2 BARD1 BBOX1 BBS12 BCAM BCAS1 BCKDHA BCL11B BCL2L1 BCL6B BCL7C BCL9L BEND6 BIRC5 BLOC1S4 BLTP3A BLVRB BMERB1 BMF BMP5 BOC BRCA1 BRF1 BRINP2 BRME1 BRMS1 BSDC1 BTBD2 BTF3 BTG2 BUB1 BUB1B C12orf60 C18orf32 C19orf53 C1QL1 C1QTNF1 C1QTNF12 C1QTNF6 C2CD2L C2orf69 C2orf72 C2orf80 C6orf62 C9orf152 CABP1 CACFD1 CACNA1A CACNA1C CACNA1D CACNA1G CACNB3 CACNG4 CACNG5 CADM3 CALCOCO1 CALML4 CALU CAMK2D CAMK2N1 CAMK2N2 CAMKK2 CAMLG CAND2 CAP2 CAPN10 CAPN11 CAPN2 CAPN6 CARMIL1 CARS2 CASKIN1 CASQ2 CBX2 CBX5 CCDC126 CCDC14 CCDC141 CCDC15 CCDC157 CCDC167 CCDC177 CCDC28B CCDC61 CCDC88C CCDC9B CCN4 CCNA2 CCNB1 CCND1 CCND3 CCNF CCNL1 CCNL2 CCNT2 CCS CCSAP CCSER2 CD151 CD248 CD2AP CDC20 CDC25B CDC25C CDC42EP1 CDC42EP2 CDC42SE2 CDC6 CDCA3 CDCA5 CDCA7 CDCA8 CDH13 CDH19 CDH2 CDH22 CDIN1 CDIPT CDK1 CDK20 CDK2AP1 CDK5R2 CDKN1A CDKN1B CDON CDR2 CDT1 CEBPA CELF2 CELF4 CELSR1 CENPA CENPF CENPH CENPK CENPM CENPP CENPT CENPU CEP152 CEP170B CEP192 CEP350 CEP55 CEP83 CFAP100 CGNL1 CHADL CHAF1B CHCHD2 CHD1L CHD3 CHEK1 CHEK2 CHFR CHI3L1 CHL1 CHMP1A CHPF2 CHRD CHRM3 CHRNA4 CHRNB2 CHST3 CHSY3 CHTF18 CIMAP1C CIP2A CIRSR CIT CITED2 CKAP2 CKAP4 CKS2 CLBA1 CLIP3 CLK3 CLMN CLN6 CLSPN CMPK2 CMTM6 CNN3 CNOT9 CNPPD1 CNTNAP1 COA5 COBLL1 COG4 COL11A2 COL16A1 COL23A1 COL27A1 COL28A1 COL3A1 COL9A1 COL9A3 COMMD4 COMMD9 COPA COPB2 COPS2 COPZ1 COPZ2 COX19 CPD CPEB2 CPLANE2 CPLX2 CPM CPNE1 CRACDL CRB1 CREB3 CREB3L2 CREBRF CRELD1 CRK CRMP1 CRNKL1 CRYBB3 CSDC2 CSNK1E CSNK1G2 CSNK2B CSPG4 CSPG5 CSRNP1 CSRNP3 CSRP1 CTDSPL CTF1 CTNND1 CTSA CTSD CTSF CTSV CTTN CTXN1 CUL7 CX3CL1 CXADR CXXC5 CYB5D1 CYBC1 CYP2J2 DAB1 DAGLA DAGLB DAND5 DAPK1 DAPK3 DCAKD DCLRE1B DCLRE1C DCP1A DCTD DCTN3 DCX DCXR DDIAS DDIT3 DDIT4 DDR1 DDX11 DDX52 DDX59 DEDD2 DENND11 DENND3 DEPDC7 DEPTOR DES DESI1 DHRS7C DIAPH1 DIAPH2 DIPK1A DIPK1C DIPK2A DIS3L2 DISP2 DISP3 DLG4 DLGAP3 DLGAP4 DLK2 DLL1 DLX2 DMAC2L DMP1 DMPK DMXL2 DNAI2 DNAI4 DNAJB9 DNAJC1 DNAJC4 DNAL4 DNER DNM3 DNMT1 DNMT3A DNMT3B DNPEP DOHH DOK5 DOK7 DONSON DPCD DPF1 DPF2 DPF3 DPP9 DPYSL3 DRAXIN DRC5 DSCC1 DUSP1 DUSP10 DUSP14 DUSP23 DUSP3 DUSP5 DUSP7 DUT DYNC1I2 DYNC1LI1 DYNLL2 DYNLT2 DZIP3 E2F2 E2F8 EBF1 EBF2 EBF3 ECSCR EDEM3 EDRF1 EEF2K EEIG2 EEPD1 EFCAB5 EFCAB8 EFNA2 EFNA3 EFNA4 EFNA5 EGFL7 EGLN3 EHD1 EHD2 EHD3 EIF3J EIF4EBP2 ELFN1 ELFN2 ELL2 ELMO1 ELN EME1 EMID1 EMILIN1 EML6 EMP1 EMP2 EMP3 EMSY EN2 ENDOD1 ENDOG ENKUR ENOX1 ENPP3 ENTPD6 ENTR1 ENTREP2 ENTREP3 EPB41L2 EPB41L4A EPHX4 ERC1 ERCC6L2 ERF ERLEC1 ERP44 ERVFRD-1 ESPL1 ESYT1 ETS1 F3 F8 FAAP100 FADD FAF2 FAIM2 FAM111A FAM131A FAM161A FAM167A FAM171B FAM178B FAM185A FAM20C FAM219A FAM221A FAM221B FAM222B FAM227A FAM32A FAM43B FAM78B FAM81A FANCD2 FANCI FARS2 FBLN1 FBP1 FBP2 FBXL8 FBXO16 FBXO2 FBXO32 FBXO41 FBXO44 FBXO47 FBXO48 FBXO5 FBXW4 FCHO1 FCHSD1 FCSK FEM1B FER FGD6 FGF11 FGFR2 FGFR3 FGFRL1 FHL3 FKBP11 FKBP14 FKBP5 FKRP FLCN FLI1 FLRT3 FMN2 FMNL3 FNBP1L FOXF1 FOXJ1 FOXJ3 FOXM1 FOXO4 FOXO6 FOXP2 FOXRED2 FREM2 FRMPD1 FUT9 FYCO1 FYRD1 FZD4 FZD5 FZD9 G0S2 GABARAP GABARAPL2 GADD45B GALK1 GALNS GALNT1 GALNT2 GALNT7 GAMT GAP43 GAS1 GAS7 GATC GATD1 GBP6 GCAT GCK GDPD1 GDPD5 GEMIN6 GEMIN7 GEN1 GFAP GFOD1 GFPT1 GFPT2 GGCT GGT5 GINS2 GLI1 GLI2 GLMP GLRB GLRX GM2A GMPR GNA13 GNAO1 GNAS GNAT1 GNG7 GOLGA4 GOLGA5 GOLGA7B GOSR1 GPATCH3 GPC1 GPD1 GPD1L GPER1 GPR107 GPR137C GPR146 GPR153 GPR155 GPR158 GPR162 GPR179 GPR20 GPR37L1 GPRIN1 GPX4 GRAMD1B GRAMD2A GRB14 GRB2 GREB1 GRHL1 GRIN3A GRK3 GRK5 GRM3 GRM4 GRM5 GSC GSTP1 GTF2E2 GULP1 H1-2 H1-3 H1-4 H2AC25 H2AX H2BC11 H2BC26 H3-5 H3C14 HABP4 HACD1 HACD3 HAP1 HASPIN HAT1 HAUS5 HCN2 HCN3 HDAC11 HDAC5 HDAC9 HDIP1 HEG1 HELB HES1 HEY2 HIP1R HIRIP3 HJURP HKDC1 HM13 HMCN2 HMGA1 HMGA2 HMMR HNRNPA1 HNRNPUL1 HOXA1 HOXA10 HOXA13 HOXA4 HOXA5 HOXA6 HOXA9 HOXC9 HPCAL1 HRH1 HROB HS6ST1 HSBP1 HSD11B1 HSPB6 HSPBAP1 HTR3A HTRA1 HTRA3 HYDIN HYLS1 ICMT ID1 ID2 ID3 IDH1 IDNK IER3 IER5 IFRD2 IFT25 IFT43 IFT46 IGDCC4 IGF2R IGFBP2 IGFBP3 IGFBP5 IGFBPL1 IGSF10 IGSF3 IGSF8 IGSF9B IL17D IL17RC IL17RD IL6R ILDR2 IMPA1 INAFM1 INCENP ING4 INPP5D INPP5J INSM1 INVS IP6K1 IP6K2 IQGAP1 IQGAP3 IQSEC1 IREB2 IRF1 IRF2 IRGQ IRS2 ITGA2B ITGA6 ITGB2 ITGB3 ITGB5 ITPK1 ITPKA ITPR2 IZUMO1R JADE1 JADE2 JAM2 JAM3 JARID2 JAZF1 JPH4 JPT1 JUN KALRN KANK1 KANK4 KANSL1L KAZALD1 KBTBD11 KCNAB3 KCNC3 KCNH2 KCNIP3 KCNJ10 KCNJ12 KCNK3 KCNK4 KCNN1 KCNQ5 KCNT1 KCTD13 KCTD20 KDELR3 KDM4B KDM7A KIAA1549 KIAA1549L KIAA1614 KIAA1755 KIAA2013 KIF14 KIF15 KIF18B KIF20B KIF21A KIF22 KIF23 KIF2C KIF5A KIF5C KIFC1 KIFC3 KIRREL3 KIT KLC2 KLC4 KLF15 KLHDC7A KLHL28 KLHL29 KLHL36 KLHL5 KMT2C KMT5B KNL1 KNSTRN KNTC1 L3MBTL2 LACTB LAMA5 LAMTOR5 LBH LCAT LCK LCLAT1 LCP2 LDHB LDLRAD4 LENG1 LFNG LGALS1 LGALS2 LGALSL LGR5 LHFPL4 LHPP LHX2 LIF LIMD1 LINGO1 LIPT1 LIPT2 LIX1 LMBR1L LMBRD2 LMCD1 LMO1 LNX1 LOXL1 LPAR5 LRIG1 LRP1 LRP8 LRR1 LRRC32 LRRC4 LRRC75B LRRC8A LRRC8C LRRN1 LRRN2 LRRTM2 LRRTM3 LRSAM1 LSAMP LSM7 LTBP3 LTBP4 LYN LYPD6 LYRM2 LYSMD1 LZTS1 MAB21L3 MACROD1 MAD2L2 MAEA MAF1 MAFF MAFG MAGOH MAML2 MAN1C1 MAN2A1 MANEAL MAP1LC3B2 MAP3K1 MAP3K12 MAP4K4 MAP6 MAPK10 MAPK12 MAPK8IP1 MAPRE1 MAPRE3 MAPT MAST4 MASTL MAT2B MATCAP2 MATN2 MAZ MBNL3 MBTD1 MC4R MCAM MCFD2 MCM2 MCM3 MCM4 MCM5 MCM6 MCM8 MCM9 MCPH1 MCRIP2 MDC1 MDGA1 MEA1 MEAK7 MECOM MED12 MED15 MED27 MED29 MED31 MEF2A MEF2D MEGF10 MELK METRN METTL21A METTL26 MEX3B MFAP4 MFNG MGAT4A MGLL MGMT MGP MICAL2 MIDN MIF4GD MIIP MIMS2 MINDY4 MITF MKI67 MKNK2 MKRN1 MKRN3 MLEC MLH1 MLH3 MLLT11 MLLT3 MLYCD MMD MN1 MND1 MNS1 MOB4 MORC3 MPP2 MPP3 MPZL1 MR1 MRAS MRC2 MRE11 MRM1 MRM3 MRO MROH1 MROH2A MRPL11 MRPL58 MSH6 MTDH MTERF4 MTFR1L MTFR2 MTHFD1L MTHFSD MTMR11 MTMR9 MTRFR MTSS2 MUTYH MVB12A MVP MXD3 MXD4 MXRA8 MYADM MYBL1 MYBL2 MYBPC1 MYH10 MYH7 MYH9 MYL12B MYL6 MYLIP MYO10 MYO18A MYO18B MYO19 MYO1A MYO1B MYO5A MYO5B MYOF MYRIP MYZAP MZB1 NAA50 NAALADL1 NAB1 NAB2 NAGLU NANOS3 NAPEPLD NAPG NARF NAT8 NAV2 NAV3 NCAM1 NCAM2 NCAPD2 NCOR2 NCSTN NDC80 NDEL1 NDRG2 NDUFA11 NDUFA3 NDUFA6 NDUFA9 NDUFAF3 NDUFV3 NECAB2 NECAB3 NEDD4L NEDD9 NEK2 NEK6 NEK9 NELL2 NEMP1 NEMP2 NEURL1B NFIB NFIC NFIX NFKBIB NFYA NFYB NHERF2 NHS NID1 NINJ1 NKAIN4 NKD1 NLGN3 NMRAL1 NMT2 NOD1 NOG NOL4 NOS3 NOTCH2 NOTCH3 NOVA1 NPAS3 NPDC1 NPLOC4 NPPC NPR1 NPTX1 NQO1 NR1D1 NR1H3 NREP NRGN NRM NRTN NRXN1 NSFL1C NT5C NT5C3B NTAQ1 NTHL1 NTN3 NTNG2 NUAK2 NUCKS1 NUDCD3 NUDT19 NUDT3 NUF2 NUP210 NWD1 NXN NXPH1 OGFOD2 OLFML1 OLFML3 OLIG1 OMG OR10AD1 ORAI3 ORMDL3 OSBPL5 OSBPL6 OSCP1 OTOA OTULINL OXCT1 P2RY12 P3H3 P4HA2 P4HB PABIR2 PACC1 PADI2 PAG1 PALM PAM16 PARM1 PARP10 PARP16 PARVA PASK PBX2 PBXIP1 PC PCBD2 PCDH1 PCDH7 PCLAF PCMT1 PCMTD2 PCOLCE PCP4L1 PCSK5 PCSK6 PDCL3 PDE1B PDE1C PDE2A PDE6D PDE9A PDLIM5 PDZD2 PDZD4 PDZRN3 PEA15 PER2 PEX11G PEX19 PFDN2 PFKP PFN2 PGBD5 PGF PGM5 PHACTR2 PHC1 PHETA1 PHF10 PHF14 PHF19 PHF20 PHKG1 PHLDB2 PHLDB3 PHLPP2 PI4K2B PI4KA PIAS4 PID1 PIERCE1 PIEZO1 PIEZO2 PIGT PIK3IP1 PIK3R1 PIM3 PIMREG PIP5K1A PITPNC1 PKD1 PKMYT1 PKN3 PKNOX2 PLA2G3 PLA2G4A PLAUR PLCB1 PLCD1 PLCD4 PLCE1 PLCG1 PLCH1 PLCL2 PLEC PLEKHA1 PLEKHA2 PLEKHA6 PLEKHA7 PLEKHB1 PLEKHD1 PLEKHF1 PLEKHG1 PLEKHG3 PLEKHG4 PLEKHG5 PLEKHH1 PLOD1 PLOD2 PLPP3 PLPP7 PLPPR3 PLTP PLVAP PLXNB3 PLXNC1 PLXND1 PM20D2 PMEPA1 PMM1 PNMA8A PNMA8B PNPLA2 POC1A PODXL POFUT2 POGLUT1 POLD1 POLD2 POLD3 POLDIP3 POLE2 POLH POLR3G POT1 PPCS PPFIBP2 PPIB PPP1R13L PPP1R14C PPP1R1A PPP1R3C PPP2CB PPP2R2B PPP2R3A PPP2R5A PPP2R5D PPP4R3A PPP4R4 PPT1 PPT2 PRADC1 PRAG1 PRDM1 PRDM8 PRELID3A PRELP PRICKLE1 PRIM1 PRIM2 PRIMPOL PRKCA PRKCB PRKCE PRKCH PRKD1 PRKDC PRKG2 PRMT2IP PRNP PRPF40B PRPF8 PRPH PRPSAP1 PRR11 PRR18 PRR5 PRRC1 PRRT1 PRRT3 PRRX1 PRSS23 PRUNE2 PRX PSAT1 PSEN2 PSMA3 PSMA5 PSMA6 PSMB3 PSMB6 PSMB7 PSMC1 PSMC2 PSMC3IP PSMC6 PSMD11 PSMD12 PSMD4 PSME3IP1 PSME4 PSMG4 PSPH PSRC1 PTCH1 PTGDS PTGFRN PTK2 PTMA PTPDC1 PTPN14 PTPRD PTPRN PTS PWWP3B PXYLP1 PYGB PYGM QSER1 RAB11FIP5 RAB1A RAB27B RAB3IL1 RAB40C RACGAP1 RAD50 RAD51 RAD51AP1 RAD51C RAD54L RADIL RAI14 RALGDS RALGPS1 RAMP2 RAP1GAP RAP1GAP2 RAPGEF3 RAPGEF4 RARA RARG RARS1 RASA3 RASAL1 RASGEF1B RASL10B RASSF2 RASSF7 RBMS3 RCBTB2 RCHY1 RCN3 RCOR2 RCSD1 RD3 RDH5 RECQL4 REEP1 REEP6 REL RELT RETREG3 REV3L RFC2 RFC4 RFWD3 RFX2 RFX4 RFX5 RGMA RGMB RGR RGS14 RGS20 RGS3 RGS8 RGS9BP RHBDL3 RHOBTB1 RHOC RHOF RHOJ RHOQ RHOU RIC8A RIMKLA RIMKLB RIMS4 RIOK2 RIOK3 RIPOR1 RIT1 RLBP1 RMND5A RNASEH2B RNASEL RND2 RNF11 RNF114 RNF122 RNF149 RNF157 RNF167 RNF19B RNF25 RNF26 RNF6 RNMT RORB RPA1 RPA3 RPAP3 RPF2 RPS27A RPS27L RPUSD1 RRAGD RRM2 RSAD2 RSRP1 RTEL1 RTF2 RTKN2 RTN1 RTN4 RTN4RL1 RXRB RYBP S100B SACK1F SALL1 SAMD10 SAMD4A SAPCD1 SAPCD2 SARDH SARNP SCAMP1 SCAMP3 SCARB2 SCG3 SCN5A SCRN3 SCRT1 SDC3 SDCBP2 SDE2 SDF2 SDF2L1 SDK2 SEC11A SEC14L1 SEC16B SEC23A SEC24C SEC24D SEC61G SEL1L3 SELENBP1 SELENOH SEMA3F SEMA4B SEMA4C SEMA4D SEMA5A SEMA5B SEMA6C SEMA6D SENP1 SENP5 SEPTIN1 SERINC3 SERPINA3 SERPINB8 SERPINE2 SERPINF1 SERTAD2 SERTAD4 SESN3 SETD7 SEZ6 SEZ6L SFRP2 SFT2D1 SFT2D3 SFXN2 SFXN5 SGCA SGO1 SGO2 SGSM2 SH2D3C SH2D7 SH3BP1 SH3BP4 SH3BP5L SH3RF3 SHANK3 SHARPIN SHC1 SHISA4 SHISAL1 SHMT1 SHMT2 SHROOM3 SIAE SIDT2 SIMC1 SIN3A SIN3B SIPA1 SIPA1L1 SIPA1L2 SIRT3 SIRT7 SIX1 SLC12A5 SLC12A6 SLC16A13 SLC16A6 SLC16A7 SLC19A2 SLC1A3 SLC23A2 SLC24A3 SLC25A17 SLC25A18 SLC25A24 SLC25A26 SLC25A35 SLC25A39 SLC25A47 SLC26A6 SLC27A4 SLC28A2 SLC29A1 SLC29A2 SLC2A12 SLC2A13 SLC2A4 SLC30A10 SLC35C1 SLC35D4 SLC35E4 SLC35G1 SLC38A10 SLC38A6 SLC38A7 SLC39A11 SLC39A7 SLC41A3 SLC44A1 SLC49A4 SLC4A4 SLC4A8 SLC67A2 SLC6A1 SLC6A11 SLC6A13 SLC6A6 SLC6A8 SLC7A6 SLC8A2 SLC8A3 SLC9A9 SLC9D1 SLF2 SLIT1 SLPI SMIM12 SMUG1 SMYD4 SNAP23 SNAPC3 SNCAIP SNED1 SNPH SNTA1 SNU13 SNX12 SNX18 SNX30 SNX5 SOCS6 SOSTDC1 SOX12 SOX6 SP3 SPAG5 SPC24 SPDYA SPECC1 SPEG SPICE1 SPIDR SPINDOC SPN SPNS2 SPRYD3 SPSB2 SPTB SPTBN4 SQSTM1 SRA1 SRC SRCIN1 SRP14 SRPX2 SSBP1 SSH1 SSPN SSR2 ST3GAL4 ST6GAL1 ST6GALNAC3 ST6GALNAC4 STARD10 STAT5A STAT5B STAT6 STC1 STIL STING1 STK11IP STK17B STK36 STK40 STMN3 STOML1 STOX1 STT3A STX7 STXBP6 SUMF1 SUSD5 SUV39H2 SV2A SVIL SVOP SYBU SYDE2 SYNDIG1L SYNGAP1 SYT3 SYT7 SYT9 SYTL3 SYVN1 TACC3 TAF11 TAF4B TAL1 TAMALIN TBC1D10C TBC1D22A TBC1D31 TBC1D8 TBC1D9B TBL1Y TBL3 TCEANC2 TCF20 TCF4 TCOF1 TCP11L2 TCTA TDP1 TEAD4 TECTA TEDC1 TEF TEK TENM3 TENT4B TERF2IP TESK2 TEX19 TEX2 TEX26 TFEB TGFA TGFB1 TGFB2 TGFB3 TGFBI TGFBR2 TGFBRAP1 TGOLN2 THBS3 THG1L THRA THRSP THSD7A TIAM2 TICAM1 TIGD3 TIMCC TIMELESS TIMM17A TIMM8B TIMP2 TIMP4 TINF2 TIPE1 TIPIN TK1 TLCD1 TLCD3B TLE2 TLE4 TLE6 TLK2 TLN2 TLX3 TM7SF2 TM9SF4 TMC3 TMC7 TMCC2 TMCC3 TMED10 TMED8 TMED9 TMEM100 TMEM101 TMEM102 TMEM108 TMEM115 TMEM117 TMEM119 TMEM145 TMEM167A TMEM178A TMEM198 TMEM203 TMEM229A TMEM229B TMEM231 TMEM258 TMEM39A TMEM39B TMEM40 TMEM50A TMEM59 TMEM63A TMEM64 TMEM81 TMEM86A TMEM87B TMEM8B TMIE TMOD2 TMPO TMSB10 TMTC2 TMUB1 TMUB2 TNC TNFRSF12A TNFRSF25 TNK2 TNR TNRC6B TNS1 TNS2 TNS3 TOMM22 TONSL TOP1MT TOP2A TOR1AIP1 TOR1AIP2 TP53I11 TPCN1 TPI1 TPPP3 TRABD2B TRAF3IP2 TRAF5 TRAIP TRAK1 TRAM2 TRIB1 TRIM11 TRIM62 TRIM67 TRIM9 TRIT1 TROAP TRPC3 TRPM3 TRPS1 TSC22D3 TSEN15 TSG101 TSPAN15 TSPAN4 TSPAN5 TSPYL1 TST TTC1 TTC39B TTC39C TTC7A TTC8 TTC9 TTF2 TUB TUBE1 TUBG1 TUBG2 TVP23B TXLNA TXLNB TXNDC17 TXNDC9 TXNIP TYRO3 UAP1L1 UBA3 UBALD2 UBAP2 UBC UBE2B UBE2C UBE2D2 UBE2H UBE2N UBE2V1 UBL7 UBQLN1 UBXN1 UBXN10 UCHL1 UFC1 ULK1 UMPS UNG UQCC3 UQCRH USF3 USO1 USP2 USP24 USP27X USP28 USP30 USP37 USP44 USP45 USP53 UXS1 VAMP2 VANGL1 VARS1 VASH1 VASP VAV3 VCAM1 VCP VEGFA VEGFB VEZF1 VGF VGLL3 VIL1 VIM VIPAS39 VMAC VPS11 VPS4B VSTM2B VTA1 WDR26 WDR37 WDR47 WDR48 WDR62 WDR76 WDR89 WDR90 WEE1 WIF1 WIPF1 WIPF3 WIPI1 WNT5A WNT5B WNT9A WSCD1 WWC1 XPNPEP3 XRCC2 XTBD1 XYLT1 YBX2 YIF1A YIPF3 YKT6 YPEL3 YPEL4 ZBED3 ZBTB16 ZBTB20 ZBTB25 ZBTB4 ZBTB47 ZBTB7C ZC3H12C ZC3HC1 ZCCHC24 ZCWPW1 ZDHHC3 ZDHHC9 ZFAND2A ZFAND4 ZFP36L1 ZFP69 ZFPM2 ZHX1 ZHX3 ZMIZ1 ZNF174 ZNF214 ZNF467 ZNF469 ZNF473 ZNF516 ZNF575 ZNF594 ZNF622 ZNF703 ZNF750 ZNF775 ZNF830 ZSWIM4 ZWILCH
Column: tp201752x9.xlsx-Tcf4_target_genes-Human_gene_symbol
Caption: Click here for additional data file

Paper: PMC5416693
